Paper: PMC9308174
Source: Rummagene, which extracts columns of genes from supplementary tables. Genes are given as human symbols even where the study used another organism, and not in the table's order.

Column: nihms-1824102.nxml--Up-regulated_Gene
Caption: Gene alterations in Leukemic stem cells. From the genes that are reported in [35, 36], we find all the gene that are in Nestorowa and Paul data. The following table is the genes and their altered magnitude. See [35] Extended Data Table 1 for the 17 genes and [36] Supplemental Table S4 for approximately 80 genesLGALS3CYBBCD36ANXA5LY86IRF8SAMHD1GRNRNASE6FCER1GS100A9TLR4FCGRTS100A8CLEC12AMNDAIL13RA1SGK1
Genes (20): ABCC1, ADGRG1, MMRN1, GUCY1A1, MZB1, ARHGAP25, ZSCAN18, SYTL1, CD34, MAGED1, PTK7, EMP1, CPXM1, GATA2, SPNS2, LAPTM4B, SLA2, CDK6, LPIN1, SOCS2

Column: nihms-1824102.nxml--Down-regulated_Gene
Genes (18): TLR4, SAMHD1, ANXA5, LY86, GRN, IL13RA1, SGK1, CD36, FCER1G, LGALS3, MNDA, CLEC12A, S100A8, IRF8, S100A9, CYBB, FCGRT, RNASE6
